Paper: PMC6147167
Source: Rummagene, which extracts columns of genes from supplementary tables. Genes are given as human symbols even where the study used another organism, and not in the table's order.

Column: main.nxml--Unnamed_0
Caption: MARK2, LRRK1 and MAP3K14 contained specific sites of phosphorylation exclusive to human genomes only (**Table 4**)  Phosphorylation sites present in human protein kinase sequencesCDKL1DYRK1AGSK3AJNK3/MAPK10LTKMARK2LRRK1MAP3K14
Genes (6): PINK1 GSK3B PTK2B LRRK2 MAPK14 FGFR3

Column: main.nxml--Protein_kinase
Genes (7): MAP3K14 GSK3A LRRK1 MARK2 DYRK1A LTK CDKL1

Column: mmc2.xlsx-eight_proteins-LIST_OF_FIRST_NEIGHBOUR_INTERACTORS
Genes (14): MAP2K4 LRRK1 MAP3K14 GSK3A LTK DYRK1A SFN AKT1 MAPK10 MCL1 CDKL1 YWHAB YWHAG MARK2

Column: mmc1.xlsx-MSA-Detailed_results_of_apparent_differences_between_ND-associated_kinases_in_humans_and_other_hominids
Genes (35): AKT1 PRKCA FGFR3 LRRK2 MAP2K1 PKN1 EPHB2 FGFR1 CDK1 DYRK1A PTK2B MARK4 PINK1 LTK CDKL1 MARK2 CSNK2A2 FYN GSK3B CDK5 CDK18 MAP3K10 MAP3K14 CDK4 GSK3A MAP2K4 PDK1 MAPK1 MAPK14 SGK1 EIF2AK1 CLK2 PRKCG EEF2K EIF2AK2
